Paper: PMC11395638
Gene lists read by software from the paper's tables and supplementary files (Rummagene). Names were converted to human gene symbols, whatever the organism studied; row order is not kept.

Column: foods-13-02744.nxml-Table_2-Sample; foods-13-02744.nxml-Table_3-Sample; foods-13-02744.nxml-Table_5-Sample
Genes (5): F2, F3, F5, RLF, TBPL1
